Paper: PMC4282581
Source: Rummagene, which extracts columns of genes from supplementary tables. Genes are given as human symbols even where the study used another organism, and not in the table's order.

Column: rcm0028-0605-SD3.docx-0-Gene_name
Genes (31): AHSG, ALB, APOA1, APOA2, ASPN, BGN, BMP3, C3, C4A, C9, CHAD, CLEC3B, COL11A1, COL1A1, COL1A2, COL2A1, COL3A1, DCN, F2, F9, GC, LUM, NUCB1, OLFML3, OMD, PROC, PROS1, SERPINF1, SPARC, THBS1, VIT
